Source: Rummagene, which extracts columns of genes from supplementary tables. Genes are given as human symbols even where the study used another organism, and not in the table's order.

Genes (440): ABCC1, ABCC10, ABCC11, ABCC2, ABCC3, ABCC4, ABCC5, ABCC6, ABCC8, ABCC9, ABL1, ACKR2, ACKR3, ACOX1, ADGRD1, ADGRF1, ADGRG1, ADGRG2, ADGRG3, ADGRG5, ADGRG6, AGRN, AHR, AKR1B1, AKR1C1, AKT1, AKT2, ALDOC, ANKRD52, AP2A2, APOC3, APP, AR, ARSA, ASGR1, ATP6V0C, ATP6V1C1, AURKB, AURKC, AXL, BCAT1, BCL2, BECN1, BIRC2, BIRC3, BMP1, BRD2, BRD3, BRD4, BTK, C1S, C3, CA2, CASP9, CBL, CBLC, CCL11, CCL17, CCL2, CCL22, CCL5, CCL7, CCNC, CCNH, CCNT1, CCR1, CCR10, CCR2, CCR3, CCR4, CCR5, CCR6, CCR7, CCR8, CCR9, CCRL2, CD207, CD209, CD69, CD74, CDK1, CDK19, CDK2, CDK3, CDK4, CDK6, CDK8, CDK9, CDKN1A, CFLAR, CFTR, CLEC4C, CLEC4E, CLEC4M, CLEC6A, CLEC7A, COG2, COX14, COX15, COX4I1, COX5A, COX5B, COX6A1, COX6B1, COX6C, COXFA4, CRABP2, CRBN, CRK, CRYGC, CSF1R, CSK, CST3, CTBP2, CTDSP1, CTRB1, CTRC, CTSA, CTSC, CTSG, CX3CL1, CX3CR1, CXCL10, CXCL12, CXCL2, CXCL8, CXCR1, CXCR2, CXCR3, CXCR4, CXCR5, CXCR6, CYC1, CYCS, CYP1A1, CYP1A2, CYP1B1, CYP3A4, DDIT3, DNAJC10, DNAJC13, DNAJC5, DNAJC7, DNAJC9, DNPH1, EED, EGFR, EIF3C, ELAVL3, ELOC, ENO1, ERBB2, ERBB3, ERBB4, ESR1, EZH1, EZH2, F10, F5, FCER2, FER, FERMT2, FES, FGF23, FGFR1, FGFR3, FGR, FIBCD1, FOS, FYN, GABRR1, GABRR2, GAK, GANC, GGCT, GPR50, GPRC5A, GPRC5B, GPRC5C, GPRC5D, GPRC6A, GRAMD1C, GRIA3, GRIA4, GSAP, GSDMD, GSTA2, GUCY2C, H4C1, H4C11, H4C12, H4C13, H4C14, H4C15, H4C16, H4C2, H4C3, H4C4, H4C5, H4C6, H4C8, H4C9, HABP2, HCCS, HCFC1, HIF1A, HINT1, HK3, HLA-C, HNRNPC, HPRT1, HRAS, HSP90AA1, HSP90AB1, HSP90B1, HTR1F, HTR3A, IFIH1, IFNA6, IGF1, IL6, INF2, INO80C, ITGA3, JUN, KCNC1, KCNC2, KCNJ11, KCNQ1, KDM8, KDR, KIF11, KIT, KITLG, KMT2A, KRAS, LBR, LCK, LIG4, LIPC, LMNA, LOXL4, LTA, LTB, LTBR, LTC4S, LTF, LY75, MAN2B1, MAOA, MAP1LC3C, MAP2K3, MAP2K4, MAP2K7, MAP3K8, MAPK1, MAPK10, MAPK8, MAPK9, MARCKS, MARK1, MARK3, MBL2, MEN1, MERTK, MET, MOS, MPL, MRC1, MSMO1, MT-CO1, MT-CO2, MT-CO3, MT-ND6, MTARC1, MTARC2, MTHFD1, MTHFD1L, MYB, MYC, MYCBP, MYH14, MYLK3, MYOC, NIPSNAP3A, NLRP1, NME1, NME2, NOLC1, NOP2, NPC1, NPC1L1, NPPA, NPR2, NPR3, NQO1, NR2C1, NR2C2, NR3C1, NR3C2, NRDC, NSUN2, NSUN3, NSUN5, NSUN6, NTRK1, NTRK3, NUDC, OLR1, PACSIN2, PAK2, PAK3, PARP1, PCK1, PCLAF, PDE6D, PDGFB, PF4, PFKP, PGC, PGR, PIP4K2A, PKN1, PKN2, PKN3, PLA2R1, PLCB1, PLCB3, PLCD1, PLCG1, PLCG2, POLA1, POLD3, POLR1C, POLR3A, POTEE, PPARA, PPARD, PPARG, PPIC, PPP1CA, PPP2CA, PRCP, PRKACA, PRKACB, PRKACG, PRKCA, PRKCB, PRKCD, PRKCE, PRKCG, PRKCH, PRKCI, PRKCQ, PRKCSH, PRKCZ, PRKD1, PRKD3, PROC, PRTN3, PSAP, PTPRC, PTPRCAP, RAB8A, RACK1, RAD23B, RAF1, RBBP4, REL, RET, RFC1, RFC2, RFC3, RFC4, RFC5, RORC, ROS1, RPS6KB1, RTN4, S100A11, SC5D, SCP2, SEC24C, SEC63, SERPINC1, SERPING1, SHC1, SHH, SLCO1B1, SMARCC1, SMARCC2, SMC4, SMG1, SMPD2, SORBS1, SORT1, SOS1, SQSTM1, SRC, SRPK2, SSU72, STK24, STK3, STK4, STS, TAB1, TAOK2, TFB2M, TFF1, TGM2, THPO, THRA, THRB, TM7SF2, TNC, TNF, TNNC1, TNNI2, TNS4, TRAP1, TRDMT1, UBC, UBE2C, UCHL5, UGT1A3, UGT1A4, UQCR10, UQCRB, UQCRC1, UQCRC2, VAPB, VEGFC, VHL, WDR5, XIAP, YES1, YWHAB, YWHAG, YWHAZ, ZMYND8
Column: pone.0340116.s001.xlsx-Compound_gene-S1_Table_BaA-Related_Targets

Genes (248): ABCC1, ABCC10, ABCC11, ABCC2, ABCC3, ABCC4, ABCC5, ABCC6, ABCC8, ABCC9, ABL1, ACKR3, ADGRD1, ADGRF1, ADGRG6, AGRN, AHR, AKR1C1, AKT1, AKT2, ANKRD52, APOC3, AR, AURKB, AXL, BCAT1, BCL2, BECN1, BIRC2, BIRC3, BMP1, BRD4, BTK, C1S, C3, CASP9, CBL, CBLC, CCL11, CCL17, CCL2, CCL22, CCL5, CCNH, CCR1, CCR10, CCR2, CCR3, CCR4, CCR5, CCR6, CCR7, CCR8, CCRL2, CD207, CD209, CD74, CDK1, CDK2, CDK4, CDK6, CDKN1A, CFLAR, CFTR, CLEC4E, CLEC4M, CLEC6A, CLEC7A, COX4I1, COX5A, COX6B1, COX6C, CRABP2, CRK, CSF1R, CSK, CST3, CTDSP1, CTRC, CTSA, CTSC, CX3CR1, CXCL10, CXCL12, CXCL2, CXCL8, CXCR1, CXCR2, CXCR3, CXCR4, CXCR5, CYCS, CYP1A1, CYP1A2, CYP1B1, CYP3A4, DDIT3, DNAJC9, EED, EGFR, ELAVL3, ENO1, ERBB2, ERBB3, ERBB4, ESR1, EZH2, F5, FERMT2, FES, FGFR1, FGFR3, FOS, GABRR1, GPRC5A, GPRC5C, GPRC5D, GPRC6A, GSAP, GUCY2C, H4C1, HABP2, HIF1A, HK3, HLA-C, HPRT1, HRAS, HSP90AA1, HSP90AB1, HSP90B1, IFIH1, IGF1, IL6, ITGA3, JUN, KCNQ1, KDM8, KDR, KIF11, KIT, KITLG, KMT2A, KRAS, LBR, LIG4, LMNA, LOXL4, LTA, LTBR, LTF, MAP1LC3C, MAP2K4, MAP2K7, MAP3K8, MAPK1, MAPK10, MAPK8, MAPK9, MBL2, MEN1, MET, MPL, MTHFD1, MTHFD1L, MYB, MYC, MYCBP, MYH14, MYLK3, MYOC, NLRP1, NME1, NOP2, NPC1, NPC1L1, NPPA, NQO1, NR3C1, NTRK1, NTRK3, OLR1, PAK2, PARP1, PCLAF, PDE6D, PDGFB, PF4, PFKP, PGR, PLA2R1, PLCB1, PLCB3, PLCD1, PLCG1, PLCG2, POLA1, POLD3, POLR3A, PPARA, PPARD, PPARG, PPP2CA, PRCP, PRKACA, PRKCA, PRKCB, PRKCD, PRKCE, PRKCH, PRKCI, PRKCZ, PRKD1, PROC, PRTN3, PSAP, PTPRC, RACK1, RAD23B, RAF1, RET, ROS1, RPS6KB1, S100A11, SERPINC1, SHC1, SHH, SMARCC2, SMG1, SORBS1, SOS1, SQSTM1, SRC, SRPK2, STK4, TAOK2, TFF1, TGM2, THRB, TM7SF2, TNC, TNF, TNNC1, VEGFC, VHL, XIAP, YES1, YWHAZ, ZMYND8
Column: pone.0340116.s003.xlsx-3_Overlapping_targets-S3_Table_Intersection_Targets

Paper: PMC12893569
